Paper: PMC4214635 (part 4 of 5)
Gene lists read by software from the paper's tables and supplementary files (Rummagene). Names were converted to human gene symbols, whatever the organism studied; row order is not kept.

Column: pgen.1004772.s004.xlsx-1464_524-Gene_symbol
Genes (407): MAN1A2 LILRA4 PGCKA1 ANKRD65 LCA5L RCSD1 FAM89A NHLRC1 VTN FBXO41 MITD1 MYH1 SMPD3 KRT9 GPR25 CTTNBP2NL PHRF1 LRRC45 CCNT2 TMCC3 LDB3 FRMPD1 MOV10 KANK1 SIPA1L3 ZFHX3 TRUB1 COL13A1 ZBTB4 OR10AG1 CCDC171 CDIN1 MAP4K5 PLA2R1 AHRR UVRAG TPRN INTS1 SMIM24 SKAP1 OR8K3 KAT7 HSPA1B SCN7A ATAD3A GSTA5 NAF1 EPHA8 MCMBP RGS9 GPR61 CLCN1 FCGR2A MEGF9 DSG3 ESR1 ACIN1 SPATC1 BAHCC1 CDH17 TMEM86B GPR83 ABCA12 COL6A1 MPO SRBD1 C2CD4C ARMC1 TRPC6 DDX20 IFT140 CEP19 MUC12 CNGA1 CEP290 FCRL5 SEC16A GNAS CUBN MAGI2 HPX CYFIP2 ABHD12 CCDC30 OR5A1 ZBTB10 APBA3 ADAD2 PI4KB PAQR9 NISCH PIK3R4 PARD3 RPA1 APOB AQP2 FLNB PEX12 COL25A1 BBS10 TDRD6 FASLG ALDH3B2 ZNF764 ACAN TRIM55 ZC3H15 RASA2 COL28A1 OCEL1 LRRC7 SVEP1 PHF3 PLEKHA6 CARD9 TNP2 ZNF70 OBSCN MAP7 FBXO38 CUX1 RASGRP1 MYMK LLGL1 DOCK9 KIAA0319 PARVB PCDHB10 COL6A6 OBP2A KIF1B GRXCR2 ITSN2 LTBP4 DNAAF2 RAD50 MAGI1 FAM117B NEBL AWAT2 FOXP2 SPTB TMEM245 SLC15A2 ZNF512B TM2D3 DHX38 HPSE SHROOM4 TRIB3 MGME1 LRTM3 PGD TMC2 TRIM24 PARN NWD1 BAG6 WT1 TFCP2L1 SIGLEC7 SLC46A1 ANXA10 SSR4 CUL9 AKAP9 IL16 TUFM SDCCAG8 SCARF2 LMO7 SLC10A6 TUBGCP2 VWF LRRC26 HERC6 ZNF106 EPX DNAH1 SIGLEC1 WASHC4 COQ2 CLRN3 NOLC1 NOD1 CBS LRRC56 U2AF2 IFT122 FIGNL1 ZNF155 PPBP GBA3 SDK1 ZNF469 EDARADD MYO3B CYSLTR2 CACNG1 AHCTF1 SLC9A3 UBP1 ARHGAP20 HTR1B CYP26B1 C3orf18 FAT2 DIPK1C SYNPO2 DUSP15 DNAH3 SGCZ STAB1 UBASH3B KLHL14 ITIH4 TCN2 HNF1A CTDP1 DNAH5 ANO7 CLN6 MPDZ STXBP1 AXDND1 SMC2 WWP2 LMF1 CA13 CCDC51 COLGALT1 ROS1 NHERF4 TBC1D2 EFHB PCNX2 MUC16 KMT2C RPN1 C8B SIPA1L2 CCDC88A SOCS4 ST6GALNAC3 ZFPM2 OVGP1 FMN2 TSHZ1 SRARP LTK NLRP1 CEP128 SERPINB5 TRIO EXOC6B SUPT20HL2 FICD LMTK1 PRDM10 ITGAM NID2 CD4 PCSK4 ABCA2 TBC1D1 EFCC1 ABLIM3 BANK1 USP6NL IFNL1 DNAH10 CACNA1D ARHGAP21 CDH24 A2ML1 PPP1R13L PLXNB2 ATP9A SYNM CDK5RAP3 DUOX2 NEB PCYT2 NCBP3 ARVCF CPS1 PHC3 PRKX MKRN3 TMEM35B PLA2G6 ARHGEF4 MAST4 NDUFS1 ABCA1 PRKCZ CAPN2 LCT MCM4 ATP5IF1 ERMP1 ZCCHC2 CABLES2 SDK2 MICU2 ASB12 CEP112 IKZF5 MYNN RDH16 ETV7 PRDM6 NXPE2 PTPRK PFKP RHBDL1 KRT10 ABCC3 SPMIP9 PDIA2 KCNU1 SLC33A2 STAG3 EPB41L4A NBPF3 ABCG8 ERCC3 SBF1 OR10V1 NSD3 C16orf90 MAGEB5 MEGF11 FOXS1 HDHD5 NIN HUWE1 SYTL2 CYP4F2 NDST3 POU6F2 SNX18 C6orf132 FLYWCH1 SORCS1 SDS SELPLG THBS3 AKAP12 TJP3 KRT39 KCNJ15 NUCB1 ENTHD1 COA4 NLRP3 SMC5 DAPK3 MCM3AP CACNA1E KL EP300 ITK GRM5 FASN CPED1 SPG11 BIRC7 FKBP10 FOXD2 MYO10 NUBP1 TSSC4 PADI3 KRTAP9-8 VTI1A PLEKHG4B COL5A2 UBE2Q2 MAGI3 DNAH11 AKIRIN1 GAS2L3 ZC3H14 USP43 PCDHB12 DYSF EZR HIVEP2 HBP1 GIPC1 SYNE1 SASH1 SACK1B ALG11 HEATR1 AFF1 BSDC1 DCAF4L1 CIT THNSL2 TNN ADAMTS4 RASSF8 LTF COL19A1 KRT81

Column: pgen.1004772.s004.xlsx-1535_548-Gene_symbol
Genes (426): PRSS58 MUC12 PROB1 DEFB119 XRCC5 SIDT2 GPR25 PPP1R15B RAD21L1 FAR1 CPPED1 CKAP2 DCAF17 RAPGEF4 DDX56 BRCA1 SUSD2 WDSUB1 RSL1D1 AREL1 PHOSPHO1 FLYWCH1 UBE2O HAO1 RND2 HMOX2 SORL1 TLL2 ITGAV LCT KIRREL2 CPS1 LCA5L ZNF518A ATP2B1 CAND2 LRRC8C RANBP6 TNFSF13B ABI3BP SLC52A1 RBM19 PTCH1 CACNA1G PRAG1 ZBTB39 AOPEP RFTN1 FRMPD2 ZDHHC8 SRA1 NSRP1 TNS2 PCDH15 SEMA4B CADPS2 NRL KIF25 ITPR1 C16orf96 NPAT MRPS7 B4GALNT1 STX11 DDX41 OTOP2 GCGR TPCN1 ACVRL1 SAGE1 C12orf43 CAMTA2 ZNF835 SMARCA4 FSHB TRIM37 TM9SF4 TRABD2B PRDM2 RNASE11 RNASE2 KAZN EPPK1 ERC1 RELN RHOBTB2 SDCCAG8 MACC1 CSF2RB GCSAM MPHOSPH9 MVD ATP2A3 WNK1 CD22 SLC34A3 ZNF516 SLC5A5 HSD3B1 C9orf78 HLA-E CHEK2 FANCG KLHL24 CDC16 CHD3 NFATC2 OBSCN COL6A1 LRTM3 ADCY4 ARHGEF18 HNRNPU HSPA4 IDS ACOT6 DNAH17 FNDC3A PDE6B SYCP1 GALNT2 LRP8 NOD2 FRMD1 PABPC4 SLC16A8 STAB1 TOX2 ETV5 FFAR1 ALPI SACK1E NPBWR2 ZNF343 SCUBE1 FAM181B SI FLAD1 CHRDL2 ZNF469 ARAP3 ZNF135 RRP15 FNIP1 USP47 NKX6-2 B4GALNT3 UGGT2 C19orf47 KCNG4 RBM44 PLS1 HCN4 MAGEA4 PDCD11 SPATC1 OBSL1 XRCC6 ABCB6 ADAMTS12 SERPINA3 OR2A12 RPUSD4 AGAP5 ERAP1 NEK3 UNC13A MC2R FANCM SLC7A3 PLG ZNF418 ACTA1 C20orf202 ARHGEF11 PRTG FHAD1 PTPRU KRTAP11-1 TCEA2 HSPG2 TRPM7 SLC9A2 MTMR4 ABHD5 GMPS TBC1D14 MXRA5 DVL3 IL13RA1 CHD1L KRTAP9-1 PWWP3B NOTO DGLUCY MRPL44 PRMT5 ZFAND6 ITPR3 WWP2 NIBAN2 PTPRQ COG1 SYMPK SLC1A4 EIF3A CHKA SLC26A11 FGFR4 KCNA7 CAPS RUFY4 ATXN2L FKBP14 ACAN CCDC146 NPC1L1 SATB2 IQGAP3 GRIP2 TERT PAFAH2 APBB3 GRM8 DNAH5 CCDC7 WDR70 RC3H1 CATSPER1 LRIG1 RIMS1 MAEL FERMT2 LAMA2 VDR NXPE3 DGKE EFCC1 FAT2 NAA11 DPP10 COL19A1 KMT2C MUC4 TRIT1 OTOP3 CIAO3 LRRC43 TRIM55 ZBTB37 ATP11A PLEC SIGLEC5 TEX15 ZNF385C ADD2 TMEM175 FUNDC2 ACTN3 FOXC1 TAS2R8 DCHS2 NEUROG2 ATOSA GDI1 CHL1 FRAS1 FAM234A MTMR6 GRB7 SLC6A8 TGFBI TRAK1 B4GALT3 RNF126 RSPH6A OTOGL PHF3 SIGLEC15 PHLDB1 CACNA1F DSEL SPTBN5 PRPF8 SH3PXD2A TMPRSS2 ZNF510 ZNF692 KCNQ5 HABP4 WASL UBTF CADM1 NEFM GRIK5 TECRL JAKMIP3 ARHGAP32 OIT3 ABCC12 BBC3 WNT5B XPO4 DUSP9 VAV3 LARP1B C18orf63 SREBF1 IFFO1 PDE3A TMPO STAT5A ABCA4 MLLT10 MUC17 NRAP DRG2 ACTG1 RESF1 HELZ AP3M1 RASGRP3 CCDC154 SLCO1A2 SLC35F2 CEP295 ATRNL1 ANKHD1-EIF4EBP3 FBXW5 ZNF208 MUC16 EPG5 CMIP CNTNAP2 CHRNA9 ASIC5 ZCCHC4 FREM1 FRY TNN EDF1 OR6C3 DSC3 HSPA1L ADAM2 ZNF474 ABCA3 LRCH3 UBQLNL CDHR1 CELF4 ATG4C ATP7B ZBTB24 NIBAN1 ZNF471 SLC6A16 IZUMO2 POLR3D ITPK1 MICB NCKAP1L NRP2 CFAP97 CCN6 SSMEM1 ETV1 DORIP1 UTS2R EPN2 OXGR1 TRIM5 WDFY4 CLIP1 SLC26A4 ZFP69B LAMA5 AKR1E2 TRIM21 MYL5 EHD3 INHBE HSPA6 LRRC3C KMT2A TACC2 PLCG1 CWH43 RRP8 DDIT4L EPHB4 PPP2R2C BRCA2 WDR43 ZNF770 ANKRD16 AP1B1 KRT78 SAMD10 KIF17 LILRA3 PRKDC CCNH TBL3 UXS1 APOA4 SLAIN1 NOTCH3 PPP1R21 HOXD11 CPLANE1 SLMAP MTMR14 BRIX1 ADCY10 IDNK INPP5J SPAG5 OR4C16 DOCK6 LRP1B SVEP1 OR2AP1 DAND5 STK25 GSE1

Column: pgen.1004772.s004.xlsx-1635_580-Gene_symbol
Genes (378): KCNK16 CREB3L3 SLIT3 DENND2D NCOA3 DNAJC13 TTC39B EPHA8 PPIH TCTN2 CYP11B2 CDK12 FAM110A MBIP RORB ZKSCAN8 NLRP12 ATG2B SYT15 HAX1 TRAP1 TEX2 SHPK RAD51AP2 ZNF70 ANKIB1 MLLT3 CECR2 GALM KIAA0586 SLC5A8 CHERP SEC24D CHAT MPP3 EYA2 IQCH EGFLAM ICMT OR52B4 SLC34A3 COL19A1 LRFN5 SETD1B ADARB1 NUDT14 MUC17 CLMN SARDH RAD23B RBM19 PUM3 CELF5 PCCA SLC27A5 ODAM ZSCAN2 NIPAL4 INSR GPC6 ROR2 HMCN1 SPPL2B FLYWCH1 SVEP1 TASL PRKD3 ASCL1 FOXD3 SFMBT2 PPFIBP2 SEC16A SMC2 PRSS33 LEUTX SCNN1D C2CD3 FGFR4 ZNF35 FCRL6 NTRK3 RBM6 SNAP91 CACNA1H NRIP1 NCOA2 ARPP21 NLRC3 LRRFIP1 FNDC1 MTRR RTTN PREX1 NOL6 LAMA5 IL16 LZTS2 RANGAP1 DNAAF2 DISP2 CNNM1 DSP DNAH12 PLPPR1 JAZF1 PSMD5 ACACB ATP6V1A PGAP3 ZNF486 ITSN2 CFTR MLH3 ANKRD26 TRAFD1 ZCCHC3 FIBP ABCA4 DACH1 CSPP1 PCSK5 UHMK1 SLC25A11 HAS1 MKI67 CHST8 NALCN PHKG2 OVGP1 NCOR1 TBCD PDE4DIP C3 HAPLN1 SIPA1L2 DDX10 CLRN3 SCAP LAPTM4B ABCA6 APMAP CEP170B SNAP47 ETNK1 MUC12 ERBB3 ENDOU FAT1 SH2D7 MTMR9 XPR1 UBASH3B PLPPR4 SOX1 TNRC6C FAM180A TECTA ZNF665 MRM1 SLC12A4 PLD3 PIGN DACH2 MYOM1 DAXX ABCG4 AKAP6 BUD13 CDCA7L IL17RC CAPN11 TMEM67 TRO GNAI3 SNX2 LRR1 WDR19 ZNF518A NRXN2 SCN7A CATSPERT PREPL SKIDA1 CLPTM1 FIG4 FMNL1 PDZD4 INPP4A KPNA2 EGR4 HHATL NFE2L1 LCORL OCSTAMP CEP164 ZDBF2 CYBB USF1 TAPBPL MCIDAS ACSS1 FAT3 CEP192 DIPK1C IRF2BPL SLC16A3 SFRP1 MYBPC2 POLR2B AASDH NFATC1 IGFALS NECTIN3 AFTPH QRICH1 GNB3 CFAP61 LMNTD1 HSD3B7 TNS3 DOK3 TGM2 MUC5B B4GALNT4 PRDM16 PEBP4 COL6A3 ADGRA3 TRIP6 PLEC LRPPRC GGA3 EMILIN2 KCNT1 KIAA1549 PRR14 BSN SULT1E1 TFAP2E PAOX ARHGAP4 UVRAG ZHX3 SLC13A4 DDIAS MED15 NXPH4 STARD13 ADGRG4 CCDC102B MEF2D RAET1L ITGA9 MUC16 SNX21 ZSCAN10 SLC6A19 ZNF341 ZNF524 C16orf96 ERMAP LMAN1L SYNGR3 TTC21B NOTCH2 MECP2 TMC7 LMNB2 ZCCHC4 DNAH9 RSAD1 SLC26A5 MTDH NRAP SLCO3A1 VDAC3 SCMH1 RGSL1 MYH7B WNT9A UBC NIBAN2 BICDL2 ESPNL PKDREJ PFAS KLHL40 MTG2 ZFPM1 CARMIL1 EGFL7 FAM181B ITGA2 NRDE2 SPATA31E1 AFG2A STAC MAGEB16 RTL1 MGA OLIG3 RASIP1 EIF4G1 CCDC116 COPG1 COMMD6 ANKRD50 EN1 RTBDN IVL URB1 CCDC178 MAPKBP1 SNX8 RIOK1 EHD1 CSMD2 ITIH2 TIMM22 TMCC3 ACOXL SLC4A2 BNIP5 FAM107A CTSE KNDC1 FRYL JAK2 AHCYL2 CARD9 SACS SPOP S100A3 TBC1D3H PKD1L2 MMP24 TET3 ANKRD12 DNAH6 DHX33 EIF3L RASL12 WASF3 PRSS55 BSPRY MDGA2 KLHL17 NLRX1 SFTPA2 OPA1 EPS8L2 PTPDC1 NR0B2 TNS4 SLC3A1 MPC2 VPS13D CAMSAP3 UGT2B28 INF2 CTC1 HSPH1 OAZ1 ATP6V1F OR5B12 CPXM2 GJB6 MYO7B EVI5L GMNN CARTPT ANKRD66 DGKE WWP1 SMG6 RSPH3 MYOM2 TROAP

Column: pgen.1004772.s004.xlsx-1652_584-Gene_symbol
Genes (451): SYTL3 DNAH10 ZNF142 IGSF22 CCBE1 ATP13A1 SREK1IP1 CUBN TYSND1 TOP2A TNFRSF4 RP1L1 HAVCR2 SPAG1 CAVIN1 ULK4 MOV10L1 ALMS1 SCRN3 RAD1 PHF12 FBLN7 CARMIL2 SPR S100A2 PPY CDH22 ADGRV1 MUC21 ZNF556 CDK5 HEPHL1 TAS2R8 DAZAP1 ITIH3 ATP2C2 SLC2A7 EPHA10 GPR132 TP63 ERBIN FILIP1 MATN4 ZNF449 TRAK1 ADGRG6 COPS3 EYS MKS1 IMMT NXPE4 MTCL1 GRM6 ZNF254 GAREM2 ALPL OAS2 NVL TENT5C PM20D2 RSAD1 SPEF2 SSH2 CUL7 ZFP64 USP34 ASAH2 SLC19A3 NACAD ZNF557 STAB2 VCAN AMT DENND4B TROAP ZNF429 PAPSS1 RET ARL1 IRF8 SIX4 MAP2K2 NRDC RBBP5 BICRAL CPEB4 TTK SH2B2 MCM9 HAUS5 FLG ABCA13 SORBS1 SPAG5 GIGYF2 TIMM22 PDE10A FZD5 SCAF1 ZNF534 WDR25 ACADS GARIN5B RCN3 SF3A3 PDIA2 CDHR3 SYMPK HMGCS2 CLCA1 ARFGAP2 DNAJC5G TBXAS1 SOX4 PDZRN3 RANBP3L MYO15A RIPK4 GIMAP8 RBFA AHCY MRPL35 PLEKHG1 MAP4K1 KLHL30 LPCAT1 PTGR2 DHRS12 PRR14L PKHD1 DNAH12 OR4A5 MYO7B CEP350 TTC3 NPAT TIPRL FAS SBSPON BRF1 PCLO SBF2 ANKRD24 FGF21 TLN1 PHAF1 LRP5 MSH6 NEK10 KLF9 GSTZ1 IKZF4 ACSM3 LSG1 CCDC198 CTSC JRK TET3 COL9A3 HOATZ MMACHC ABCA5 FZD9 LCE1F MED16 KIAA0319 PYGM CEP170 ACRBP SH3RF2 ZC2HC1A CD5 MYH9 ACE DET1 SPEG COL4A3 ABCC6 SEMA4D TPGS1 EPHX2 DNAH11 EXO1 CPLANE1 MYOCD H2AZ1 ANKRD65 MEGF10 MUC16 PARP4 KIRREL1 F13A1 LPA GHSR NCKAP1L NPLOC4 NEGR1 OR4K2 ITGB6 MYH3 SVEP1 LRIG3 PDE6C C16orf96 GGCX MST1R TAP2 SERPINA6 CCDC87 PSPH CD99L2 COG7 PLEC ASB11 INTS5 MYB OVOL3 GIPC3 IL33 KIF2B RASA3 CIMIP5 CARD9 HLA-DMA USP54 METTL13 EVX2 RCC1 LRTM3 MEGF11 TAS1R3 KLHL25 SLC67A1 GABRA6 NEB EFHB CWF19L2 TAF5 ZNF536 AXL SGK1 ABAT GPATCH2 MAGEC3 MTA1 GXYLT1 SOAT1 CACNA1B MIER2 ZNF44 NLRP8 ITIH6 VDR ZFHX4 CIMIP2C BIN1 PGAP3 ZFP36L1 ASB6 TCF20 RAPGEF1 BLOC1S2 RIOK1 LRRC41 BCAS3 TSHZ2 CWH43 SRCIN1 DNMT1 KLRC2 ZMYM5 PTCHD4 ZMAT3 EP300 PPP6R2 TRIM72 CCNB3 PROM2 ZFYVE19 CPN2 IGLL5 UNC45B FZR1 PKN3 GPKOW CAPN14 PDLIM7 LRRC20 IL1RAPL1 SLC4A4 WEE1 DNAJC11 MYO18B GTF2H1 HUNK PAQR4 TNFSF10 BEND3 RFTN1 WDR35 ZNF250 GLMN CCDC88C PCK1 NCOA6 NSL1 URB1 PIK3AP1 CPT1A RTN4RL1 TCOF1 TBCEL ZZEF1 IGSF9B WDR62 TGM2 BMPER ODAPH PLCH1 LIPG CELSR2 LDLRAP1 RIPOR1 DNAJC13 ARID1B SDK2 RELT F8 ACTR8 PRUNE2 MIOX TECTA ENTHD1 TSPAN8 ENTREP1 CEP250 IFT88 PCDH18 CALCA KIF13A PLGRKT C4BPA CEP192 TENT2 ARHGDIG FBLN1 NAV2 PRICKLE4 ENAM LHFPL2 CITED2 GLI2 CLCA2 ATOSA H2BC9 CTNND2 KRTAP9-1 HMGA2 MAGIX DICER1 NOXO1 ATPAF1 FGD3 DPP10 ZNF526 SPAG16 PPP1CC BRWD1 NEU2 CD2AP ECEL1 RUFY1 FEM1B MED13L DNAJC18 SMC1B DNHD1 SIPA1L2 MLXIP DHX34 MUC22 TTN INVS DOCK6 FBXW8 ZNF528 DRC8 PDE4C PNPLA7 FAM91A1 MLLT10 SAXO5 GSE1 VILL KIF26A NKAPD1 NRDE2 CLCNKB MYCBP2 CMTR2 SREBF1 URB2 DOCK10 DGKD FAM162A IL17RA DMGDH TMPRSS4 AFG2B NISCH LYG1 SKIC3 CDH12 DNALI1 PTK6 ZNF268 CDC42BPB GPR25 ZBTB20 NR0B1 PUS7 NLGN3 TNKS MECP2 METTL4 QPCT RNF128 APAF1 LOXHD1 WDR19 TEKT5 CD19 POP1 FAM117B TNFRSF8 SLC34A1 NAT16 SLC4A8 SMARCA5 POLG KERA SIMC1 PFKFB1 TBX3 SHROOM1 BTAF1 SH3BP4 ATP4A SGSM3 VPS18 VEGFB

Column: pgen.1004772.s004.xlsx-1696_600-Gene_symbol
Genes (830): RMP64 NF1 KCNS1 GPR151 CTNNAL1 RFC1 PIAS3 NID1 CD3E SASS6 CACNA1G ZNF671 EPPK1 MTFR1L DYRK1A SYNE2 PCNX1 KIAA1217 SRGAP3 SSUH2 PCDH19 MISP TSHZ2 KCNH6 SPTBN4 EPHA8 PTPRZ1 CSPP1 NEDD4 ZSCAN2 ATP13A5 FIGNL1 MYH7B IFT140 FBN1 DCTD RHBDF1 SLC45A3 DCHS2 IL16 UNC13B SLFN5 RPUSD1 PIEZO2 TBX3 HIVEP3 H4C2 USP21 SERPINA11 GDAP1 USP14 FBN3 CLCA2 FIGLA AMBN ATG4D CEP295 OPTC PPP1R9A WSB1 CDC25A ATP11A RAB19 SMTN MIB2 ZNF594 AMPD3 IQCF2 KAT6B ERC2 MLH3 CLDN14 C7orf25 STON2 CYP2C19 HYDIN APC ELAC1 WRNIP1 CRYBG2 MTFR1 ZNF763 FHAD1 ADGRA3 IFT56 KNTC1 FSD1L MPHOSPH8 MTMR4 HSPG2 ZNF500 OPLAH KRT12 AGAP1 TREM2 ZNF813 VPS35L SMC3 EPCAM CDH13 SLC1A2 ZNF598 DMRT1 ZSWIM6 SLC25A12 CEP63 TRPT1 TTC39A PCLO SELENOO MXRA5 WHRN SLC26A8 ZNF225 ALOX15 PLXNA1 SH3BP4 BRD9 TAPBPL OR1A1 CIROZ HTR1A OGFRL1 TBCD FKRP ADCY6 UVSSA CHRNB3 PLSCR1 SLC2A7 ZNF407 ZNF469 TREML1 PLB1 ZBTB46 SLF1 TMEM171 NUP214 POLR3B PAH IDS SKIC2 LCN10 ARHGEF1 DNAH8 GLIPR1L1 TTN CES3 PPP1R3C LILRA2 SYCP3 DAPK1 COMTD1 PEX26 ABCC10 SGCB MYH7 TRPC5 CRTAC1 FRMPD2 GRWD1 WDR90 GPT2 PPP1R27 E2F3 HS1BP3 MYCBP2 HELZ2 BTBD1 CYP26A1 CEP152 MUSK COQ6 MYO1A ATRNL1 SSRP1 SYCP2L MUC4 ZNF335 MAGEB6 EVPL TCHH KMT2A DIPK1C LRRN2 ROS1 EMILIN2 AACS SERPINA10 PLCL2 FBXW8 NADK SZT2 TNXB RAB3GAP1 PTPRJ SPON2 INO80D CCIN TMEM35B POLA2 TMC6 NSG1 PRR14L MRPL37 PDLIM4 PDGFB CDH24 RIPOR3 CDKN1B BRD10 DNM3 FNBP4 VPS11 SCAMP4 GPC3 CSAD RPTOR OR14C36 SRRM2 SLC9A7 TSPAN9 IVL RTRAF SYNPO2L FBLN2 AFF1 DOT1L KRTAP1-5 PTPN6 DCTN5 CACNB2 TBC1D2 LONRF1 KRTAP5-10 PSMB2 MTUS2 PKP3 MYG1 PCM1 SUMF2 MICAL2 ATP6V0D2 TMEM74 CYP27A1 EZR SPRED1 ATR VSTM2L COQ9 ABLIM1 SUSD2 CREBBP INHBE STARD9 SLC37A3 TACC1 BHMT2 CCDC121 MACF1 TBC1D13 ROBO3 RGMB TMEM229A FAT1 SLC43A3 MTSS2 FUT6 FRRS1L GPR142 FRAS1 TXNIP HES5 CELSR1 ATP1A4 LRRC58 C14orf119 TEX35 RTP1 MMP24 PCNT HEXIM1 CDHR5 SHROOM1 NFIX ARHGAP33 AQP2 MMP2 ASTE1 OVGP1 CPSF1 SEC16A C22orf15 BTBD7 ZBTB7A ANKRD13A DNHD1 VPS54 PCDH1 CYP3A5 SCFD2 DLGAP2 CSMD3 LYPD6 DNAH14 VCAN ENTPD2 KDM2B KIF25 BNIP5 LRRCC1 C10orf90 ILDR2 NUP88 CEP128 SORBS2 MYH13 PPP1R13B SNAPC4 DHX15 PRMT2 CREG2 TNK2 SPATA31D1 OR5AK2 AGRN CPAMD8 HSD17B13 MS4A6E LILRB2 LRP1 CIMAP2 NEK1 PDIA2 TTC12 AAMP TRAF5 MUC16 FOXP2 TENM2 WWC1 EDDM3A KIF3C CLUH PNLIP FLYWCH1 LAMA2 PRMT9 MYL4 CDX1 SF3B1 LPIN2 NCF4 MTIF3 FIBCD1 ZNF280A SLC22A7 SETD1B ENTR1 OR4A16 GPX3 CDT1 SAMD14 TTLL10 CFAP61 CBLN1 VAX2 SUOX POTEA EP400 RESP18 WDR43 FAT2 COPG2 STIP1 ZNF236 GBX1 CLSTN3 FAM186A SLC7A14 TMEM63B KIF23 IL17RA ATP12A KHDRBS2 KIF26A RNF169 MSANTD4 LRRC30 GIPC2 ZNF662 TSHR KCNH3 RYR3 NDUFAF3 CMSS1 PALD1 SHARPIN ZNF112 PRMT1 CUL7 DOCK6 GATA4 MORN1 DVL1 FAM163B PRODH2 FCGBP PROSER1 ASAP2 GRM3 CFAP47 NKIRAS2 CRISP3 C6orf62 APOBR CWC25 ADGRV1 LILRA1 DDAH1 ZMYM5 MUC6 DNAAF5 COL20A1 LRRK1 HCFC2 PREPL ASNSD1 SAP130 ANXA11 KYAT3 THRAP3 LRRC32 APOBEC2 ZNF599 AFMID GLDC SRC PRPF6 DACH1 EXOC3L2 LANCL3 CREB1 YLPM1 PDE8B PLCD3 DHODH EPHB1 EIF2AK1 SPTBN1 NXF3 AGA PNPLA5 CACNA1D SLC24A4 VPS13B RAB27A CCND1 TRIP12 RPAP3 SLC4A9 MAPRE3 RFTN1 OR1C1 EIF4ENIF1 FLACC1 SYVN1 PCDHB15 RPN2 CARTPT COP1 LDHAL6A C18orf63 GAA DLG5 TTC19 PIKFYVE THAP6 DGKG TTBK1 USP32 ATXN7L3B COQ7 TGM2 SAXO4 ARHGAP24 CHD7 ESCO1 CHIT1 CCM2L GDPD3 UTP20 PNMA8A NPM1 CDHR1 HNF1B RSAD2 ADAMTS3 ALDH3A1 NOL10 CYP1B1 XYLT1 UGGT1 SLC67A1 MCHR1 KAT6A COL1A2 CLVS1 ACAA1 MTO1 CHRNA7 ARHGEF7 MS4A1 TMED4 ZBTB8A P2RX7 PARP1 SPAG17 ISL2 ANK3 LRRC10 TNS1 ASTN1 TTC3 DAG1 NPAS2 SPMIP9 ENPP4 CHPF2 UBASH3A MACROD2 ARHGEF10 ZRANB3 XKR7 CD44 PCDHA1 ANO8 KPRP EYS TNK1 CALCR MYO19 APOL5 HTR1E PSG7 FAM194C FMNL2 TCF7L2 ATP10B ATF6 KLHL35 ICE1 TMEM26 CYP1A1 CCDC191 WFS1 OR4M1 RPA1 GRIK3 CXCR2 USH2A CTNNA3 FAM135B ANKRD53 ATG16L1 COL6A3 AGAP3 PCTP GTPBP8 PDLIM2 ATP13A3 SON PKD1L3 AKAP5 PELP1 AIMP2 OR4X1 DVL3 PTPRO MT1M TET3 GAS2L2 CDCA7L EME2 SYNRG FAM149A PPOX ZNF518A POMT2 MCC CWC22 OR52B4 GPR156 FNDC1 PRDM2 DPEP1 ANKRD24 MMP16 KLHDC7A ZNF644 PTPRF RNF222 TRIP6 MMADHC AGBL4 CDH22 AGPAT4 TRIM16 AFG2B AKR1B15 AMPD1 CLEC4F PUS7L EXOC3L1 AKAP8 NPHS1 PRMT3 CAPN9 ARID3A KRT31 CHST15 OTOP1 GRAMD1C SEMA4D PCARE REPS1 ENO3 DUXA USE1 CPSF2 NFRKB LRSAM1 KCNB2 CRYL1 PBRM1 TMEM71 YTHDC2 SLC22A16 FGA TP63 DOK7 GNPTAB LNX1 CD200R1 CCDC66 CNTLN ZDHHC11 OR1F1 ITPK1 MADCAM1 EPOR SGSH FBXO41 DDOST RANBP9 TAS2R39 AKR7A2 CEMIP STEAP3 WDR86 SLC4A3 ODAD4 PIGW CUL2 VWA5A CCDC47 DNAH7 KRTAP13-4 INTS1 GAS6 TBCK VPS13D C1orf52 HPGDS CARMIL1 PPP1R37 KCNS2 ARHGAP23 MPHOSPH10 ANKRD1 PTPN13 FOXE3 NDST1 NOL6 RBM6 TSNAXIP1 FLNC MYO16 TMEM131 NRXN2 C1orf50 LLGL2 KRT27 XRN2 SEMA4F COL15A1 SMIM24 SPICE1 FAM234B NMBR CDH7 PLXND1 PRDX3 BEST3 ZNF429 GNB5 PARP3 ABCC9 FANCL MAP3K19 KIAA1755 ZNF189 NPHP4 ADO HDAC9 SMIM3 INSC NNMT DNAH10 POM121C PKDREJ LRP5 TGFBI PWP2 CDH26 BPIFA3 PIGZ KRT32 DDHD1 TP53INP2 FTSJ3 MUC2 CAMTA1 KDM4B PYCR2 UPK1A GGT6 ABCA13 MRPL13 CD163L1 SRBD1 TMEM140 L1TD1 DUS3L GCM1 MAGEL2 TNFRSF11B OR52K2 FBXO28 APEX1 CNGB1 MMP7 DNAJC30 CTCFL DUOX2 ANKS1A HHIPL2 C3AR1 IBSP SDR42E1 WEE1 ZNF839 QRICH2 VCP LRIG1 ALG12 EPG5 NEXMIF BCORL1 DYNC1LI1 TIAL1 PRDM7 EXOSC5 MUC1 SYNGAP1 SPAG9 TELO2 ELP1 TEX9 DYSF RECQL4 GIPC1 ZNF106 JCAD LONRF2 PLEKHG4B DNAAF8 CYB5R4 ZNF486 PLCB1 TAS2R4 KCNH7 PRG3 B4GALNT4 SLCO4A1 FCSK SLFN12 SIGLEC10 CLSPN ARSG GPR62 GPR107 HES4 OR2H1 FGFRL1 SPN SPATA31E1 SIAE CFAP251 AKAP13 EVC2 PTPN5 ELAPOR1 LYG1 ASPH GDPD4 KLHDC4 OTUD7A RIOK3 NID2 CDH23 ATAD2 COL13A1 ARMC6 SRMS ZDHHC3 NKX1-2 CD93 DDI2 CYTL1

Column: pgen.1004772.s004.xlsx-1841_646-Gene_symbol
Genes (395): AP1M2 FOXP3 CFAP46 ZNF678 HUNK ZNF230 PGAP6 EIF3A CAP1 KDM4B DNAH9 ZNF609 PHYHIP TRERF1 FAM171A1 LOXL3 LHX1 AHNAK2 ADCK1 PLS1 PHACTR3 TICAM1 ZNF80 LRP3 TRPS1 APOC3 ACACB FAM220A NPC1 VWF ID3 SYNE1 SLC35G2 RIPK1 CDHR3 NOC4L NCOA3 SYTL3 SEC31B PDZRN3 WDR64 SIRPA ZNF835 TRABD MYO15A PTBP2 NDUFAF6 CABP5 NELL1 PCCB C1orf53 PAX3 S1PR5 COL4A6 AHI1 TGFBR3 LRP5 USF3 PLEKHG4 IGSF1 CNTNAP2 MROH5 CASKIN1 SPECC1L CHRNA6 OR52N2 ABCA12 ADGRV1 ACOX1 RABGGTA XRCC1 UGT2A3 CCDC69 MAML3 METTL4 CNTN3 DEPDC7 PHOX2A PPP4R3B ALDH3B2 AFTPH ARHGEF33 EDC4 TEX10 MEIS1 OAS3 KIF27 ZNF160 NCAPH2 CDK10 CTXN1 CDKAL1 CEP350 TMEM145 C6orf118 PBXIP1 SLC29A1 GLB1L AUH ELP3 ANKRD26 PRDM2 AXDND1 NECAB3 ADGRG3 NEU2 CAMK1 NOTCH3 HEMK1 ZNF71 CAMK2B COL20A1 MYO7A DACH1 DVL2 HYOU1 SLC68A1 CASK NIBAN2 DNAH14 CDC6 AMBRA1 AHCTF1 DCBLD2 SPIDR SPHK2 DCHS1 YJU2B TMPRSS2 CAMSAP3 LCORL ATG2B CSGALNACT1 SMARCAD1 APPL1 PRR18 MBD1 TSPYL5 TVP23A TM7SF3 PKP2 OSBP2 GLIS3 IRF7 PLOD3 ASPG TNK2 DBH CEP78 SPTBN5 SPOCK2 ZNF454 SPAST ARHGEF15 TSPYL4 C16orf78 CERK DUOX1 TCHH LDB3 RPN1 TOPBP1 CCNO KRT36 CDC42BPG CUBN RAB3GAP1 LDLRAD2 PIGT PKD1L1 ATN1 OR9Q2 KLK5 TTLL5 CALML4 CSDE1 WDPCP ZNF469 DSP ZFAND3 ADGRG6 CDAN1 CCDC136 MAGEL2 AGMO SELENOT TET1 GPR15 RORB TULP2 MGAM SRCAP KLK10 PROB1 ZNF212 ADAMTS17 KLF15 SPTBN4 GAN ANKLE2 PLEKHG4B NME7 SRRT CPAMD8 ABCC3 MTMR3 NOC2L CAD SAMD9L MUC2 NRDE2 MEGF10 CABIN1 DNAH8 DIP2A OR2C3 SEC24A DRD4 TIMELESS AADAC TMEM139 ASB2 RASAL3 COL14A1 TRHDE AGFG2 MED13 ADAMTSL3 SIRT3 OR1S1 CCDC154 CD59 TREX1 CDC42BPA ULK4 ADGRD1 GNAI2 SH3BGRL2 ODF2 HSP90AA1 SLC6A5 PI16 SACK1C TNRC6A PTPN22 GRIK3 BTAF1 MUC17 RYR3 MVD PRR14L ZC3H18 SORD UNC45B RMC1 SAXO4 UNKL ECE2 RESF1 ANKS1A UTRN RPP25L FCAR TIGD4 M1AP ENG ABCC6 SARDH P2RX7 SGTA PTPRU POU6F2 NKD1 KLHL30 CTIF FRRS1 AAK1 SLC38A10 CATSPER1 TEP1 SLC45A1 PLEC CCT5 KRT74 ZNF208 NUDT9 DDB2 BIRC6 SLC46A1 MRPL2 TOP2A OR6C70 C5orf22 ZC3H3 KLK11 CCDC106 IFI16 PPP1R36 HR TLR1 TMEM132E TXNDC16 CMTM3 CIAO1 NR2F6 CNTNAP5 LIMCH1 CDH15 GBF1 SEMA6C SYN2 PLA2G4E OMA1 PPP2R5A FRY SULT2B1 NRAS DEUP1 CEP68 CPEB2 TOGARAM2 C1QA TTYH2 GDPGP1 DYNC2H1 COL5A3 OR52E4 POLK IFFO1 CASP12 CORO2A SPARCL1 MON2 MYO9A ZP3 THBS3 GRIN3B CRB2 TOMM70 STK11IP BCL9L UBIAD1 EXOSC10 RPS6KA2 PIKFYVE PRUNE2 CARNS1 EP300 PHRF1 CDCA3 ZNF778 PTPRC FLRT2 HAND1 PBK ZFYVE26 NADK2 PEX10 ZFP28 ESR1 TMC2 NR4A3 EPC1 SLX4 TMEM44 SBF1 CC2D1A DYSF NET1 TMEM131L ANKRD44 CPT1C C22orf23 LILRA6 PPT1 DMRT3 TGFBI AADACL4 ZNF672 WNK1 PAQR5 MGAT5B TUBGCP5 NBAS INAFM1 CCDC12 AP3M2 HAPLN2 GGA1 CRYBG3 APTX RNF123 SPC25 CTRB2 SYNE3

Column: pgen.1004772.s004.xlsx-1843_647-Gene_symbol
Genes (455): TRPM5 SLC1A1 TNFRSF11B MAB21L4 GRIK1 VPS52 RAPGEFL1 ECE2 ADORA1 CCDC40 PLAGL2 RNF17 CD99L2 CYP4B1 DNAJB12 CLBA1 CCDC15 KIAA1614 TGM7 IFNA14 TMEM131 ETS1 TMEM245 ANKRD13B SIRAL2 SIGLEC12 TRPM2 APPBP2 DPP3 GATA4 FLYWCH1 RANBP2 TADA2B UBN2 CAV1 DNAH6 CAMSAP1 TIE1 PRXL2C PLA2G3 NLRC3 ZFYVE26 PCSK4 OR4X1 MRPS30 TIAM2 FEZF2 SAMD11 HERC6 ELAVL3 CCNL1 ACOX3 ZFHX3 EP300 MAP2 PYCARD MROH8 PPP6R1 MBD6 ANK3 MUC16 SLC15A5 HOMER3 C1orf116 LAD1 PCSK9 PTCH1 ACOT11 TFAP2E EHBP1 IL17F VEZF1 LDHD ENGASE ZNF839 WDR1 RNF224 ASCL3 LGSN LAMA4 MED11 VIL1 CCDC112 POU6F2 GPC1 WDFY3 SLC6A13 RPGR MPST EIF4ENIF1 TUBA3E ZAN MICA NEK1 CARD9 OR51F1 COG2 RC3H1 TDRD6 LMCD1 PPFIA1 ALDH1L1 NOTCH1 CYB561A3 CENPN NTN4 RPL28 RASGRF1 UBQLN1 HECTD1 MEPCE PLCG1 GAPT INO80 LRP1B KIAA1328 LCORL OCM ITPR1 HMOX2 ACTR1B DTX1 ATP8B3 DNAH14 CACNA2D1 FGFR4 TWIST1 SCN10A ALMS1 DMXL1 TBC1D14 FAM131C FARS2 EGFLAM NFXL1 PEX7 BUD13 ROM1 ARMC9 NCAPH2 HOXB1 CRISP1 PLEKHN1 ADRM1 VWCE KIAA1549 OR2H1 PIGZ BMP3 WIPF2 FILIP1 SLC24A3 FAM107A FYCO1 SLC5A11 DYNC1H1 ERVMER34-1 CFAP298 SGK1 FGGY CELA2B DNAH11 XYLB EEIG1 LAMA3 XIRP1 TTC17 FARP2 SUCLA2 AGAP1 ALKBH1 IL6ST FBXO46 TICRR FAT4 ZDHHC6 GUK1 PROC TBC1D15 TMC6 UBAP2 TCF3 LDB3 PNISR MYH10 MRPS28 ZNF175 VWDE PTK2B MCM3AP FAM117B PREP TNS4 SPTBN4 ARHGEF33 KCP NID1 MDN1 HMCN1 PZP PCARE PCLO DNAAF8 C8B ABCB8 ZNF79 PNMA8A ELAPOR1 SRCAP MTG2 FOXJ3 PTGFRN EMILIN3 OR56B4 ITGA1 CPSF1 NSUN2 CAPN5 PTPRR DOCK1 SYNE1 AFF3 SEZ6L CYSLTR2 OR10A3 H6PD MICB ZNF814 KCNT1 RASSF6 ZNF491 PLCG2 RIN3 EPM2A GRM1 DAW1 ITGB7 OBSCN WNK1 RAB26 SLC36A2 SLC33A2 PPP5C ZNF318 ITPR3 FGD6 LAIR1 NAAA KBTBD2 PAIP1 GNAS DDX60L ACAD10 TCN2 BRI3 STPG4 MSRA TACC1 ANKRD27 TNS3 CNOT11 TENM4 RTN4RL1 MAGI1 CARS2 E2F2 OR10J5 TBL3 COQ8B ATP6AP1 AP2A2 ST18 UMPS SH3RF3 AARS2 CASP2 BCAM VWA5B2 CCSER2 IL12RB1 ABCB9 COL11A2 TMEM200B SPIDR CCDC88C CAPN15 RFTN2 AHNAK SPATA31F1 SMG7 MACC1 ANKRD34A TRO RP1L1 PRUNE2 CENPF HSPH1 RAB44 ALDH9A1 AIFM3 ENTPD7 PIGN DNAH9 RTP4 TUBB3 RPP38 TLR4 PPP6R2 STOX2 XPC ZNF677 KRT39 BRF1 DUOX1 SCNN1D VSIG4 FARP1 ING3 CRHR2 PRKN FASTKD3 TMTC3 PRSS36 AHDC1 SLC44A3 CLK3 COLEC10 REV1 LMTK1 DUOX2 MYH4 SSRP1 PRDM10 TATDN2 TNRC6C ACSL1 ACTN4 HSD17B1 LIMD1 SFRP5 TMEM132C MRTFB SIDT1 CREG1 ARHGAP23 NLRP7 RNF213 RND2 SPAG5 TBC1D9B EDA2R KIF2B TSPEAR SNX17 FRYL CAPN9 FCHO2 LAMA1 SGIP1 DNAH3 RHOBTB2 XAB2 CFAP251 MPEG1 UGGT1 ITIH5 A4GNT VWA3B GAPDH TBC1D2 CEMIP2 ARHGAP9 ATM PTPN5 SHC1 EYS TMEM214 ATP2B4 SAMD15 MYO7B MYO18B C2orf72 CYP1A1 CCNF ERRFI1 ZNF609 ADGRF4 XDH POMT1 MAPKAP1 REV3L FBXO40 FREM1 IRF2BPL MARVELD2 SBF1 RLF INSL6 FBF1 RTBDN FMO2 FAT1 FFAR4 SLC9A3 KCNF1 MKI67 DGKH OGFR MRPL43 SIX5 ABCA1 N4BP2L2 ZNF217 ARAP2 MARK1 CDKL3 RGS11 PROM1 GARIN4 CHGB HDLBP ATP7B CTTNBP2 UBR5 ZNF587B LAMA5 TMEM231 OR2Z1 GPR173 DCP1B TLE1 ZSWIM6 KIF4A C3orf52 ASIC4 CLMP ZNF391 PLIN5 CLCN3 FLNC COL23A1 PLEKHB1 AMH OR1S2 ZNF679 RXFP2 NDUFS2 NOC4L TAAR1 TPSG1 DNAH7 LCE2B POR CTU2 GUCD1

Column: pgen.1004772.s004.xlsx-1861_653-Gene_symbol
Genes (439): LMO7 ANKS1B UHMK1 ZIC5 AFG2B KCNK5 SNX6 NFATC3 TBX15 GPBAR1 NAF1 LAMA5 KCNT1 SLC12A8 G3BP1 ATG2B VARS1 TG CDH23 FLVCR2 RREB1 ARVCF KRABD2 NTN1 PYGL FBXO31 ATXN1L PWP2 WDR87 CASR ZNF662 IL7R RBM20 PRPF19 SLC44A4 DNAI4 RANBP10 KANSL3 VWA7 FBXO11 RASAL3 NUFIP1 ASAP2 CCHCR1 ZNF543 SCAF1 ARMC8 DNAAF11 GTF2H4 CAPN12 TDRD7 LRRC1 GLRB TNS2 UACA GRIN2A ZFHX3 PIGQ TNRC18 ODF4 MUC22 ZFPM2 PSORS1C1 ZBTB5 G6PC1 SYTL3 RPL3L TRPM1 TAT GATAD2B CALR3 DBR1 ACACB SLC43A2 CARHSP1 MAP6 KIF26B CACNA2D1 CFAP97D1 PDGFRB NPR3 PIK3C2G SPHK2 HELZ2 ANK2 KCNA10 HPF1 SMTNL2 QTMAN TWIST1 PITX2 SYNE4 AIMP1 PARVA USP29 CHIA SVEP1 CDH22 LRP3 CRYBG2 ZC3H13 SLCO1B3 RASGRP2 ZDHHC3 USP20 ENOSF1 CYP7B1 CPLANE1 SLC12A4 SREBF1 IL18RAP TCHP OR6C6 RPIA CYP2U1 OR5H14 UBA3 ADAMTS14 SIGLEC9 ARHGAP23 ERC2 HERC2 RIMS1 TACC2 TENM2 SASH1 ADAMTSL3 TMCO4 PAX8 EEF1AKMT2 INTS14 STC2 PITPNA AKAP11 ITIH5 SLC16A8 KLHL28 AMZ1 ACTRT2 KRT23 CDC5L PRMT2 TEX9 ABI3BP AKAP12 FGFR4 TRAPPC5 CARD19 PTGS2 BCL9L CDC42BPG G6PC2 RFC2 NUDT1 TTC9 SMOC1 BRD7 URB2 GLB1L3 NEK1 KRT3 WDR43 MYO7A UCHL1 IPO13 USH1C GK2 MYH7B TMF1 SF3B1 BRF1 COP1 XIRP2 NCOA1 CDC42EP4 AP3M2 SEMA3E CD109 KHDC3L ZNF606 DNAH17 AURKA CCDC9 SCN5A PAMR1 ATP4B DPH1 CHRNA6 GATAD1 ARID1B WFS1 NAE1 USP40 OTOS IGSF10 SLC10A1 MCF2L2 ITGA11 LOXHD1 LRRN4 NEIL1 NR0B2 SP5 DMBT1 SLC6A9 DUSP10 FIGNL2 PLCE1 MYOM2 NOTCH1 KIF17 FTO APRT HCFC1 ZBTB12 TRPM8 ZNF469 TTN RBP1 THOC5 FAT2 KDM2B TBC1D24 DACH1 MPIG6B GNAI1 PGAP2 PRKD2 OR10AG1 EHMT2 LAMA4 TMEM158 CPEB3 MACF1 JHY SNX7 TIGD6 CES4A PPARGC1A RELN UBE4A KDM6B PTPRS ZBTB47 MED4 NXNL1 TMUB1 VCAN IGFN1 ZNF609 TBX1 SIRPG GGN PCDHB10 OR13C2 ALPP CALML4 JUP LIN28A TAF2 STON2 SKIDA1 MUC16 GSDMC TTLL2 ALDOA MUCL3 DGKZ ZNF500 CEP43 CACNA2D3 NUCB2 ZSCAN20 MCF2L FGD2 KRTAP21-2 ARAP3 ZNF561 TNRC6A GALC CLIC5 NEFM ANKRD50 EPHA2 PANX3 PELP1 RGS13 FSHB MUC2 CFAP97 SLC22A11 ORAI1 RXFP1 PLXND1 MIA2 KLHL35 ATP8A1 APLP2 INTS13 SLCO1B1 GATA6 OR7D2 RIC8B LRRC8A RCOR1 ADCY7 GAS2L2 ZIM3 PKHD1L1 ZC3H7B OSBPL3 TRIM40 ZFP36L2 NCAPG2 ATXN7 POLR3G DIO3 ABCA12 RHBDL1 ZP1 FAM114A2 XRCC1 PTPRU PLPPR4 MRE11 PLIN3 MR1 PARD3 SCFD2 TMEM231 UNC13B ODAD1 ADAMTS10 ADGRL2 SYT17 RFTN2 KLB RGS1 WDR90 KRT37 CYP11A1 ARFGAP3 PIN1 PIM1 PTBP1 TMEM132C MDM4 IL36R OTP ZBTB9 PGM2 SLC38A4 FRMPD4 WDR37 TSNARE1 ZNF699 CISH SYT3 OR7G1 CCT6A GRIP2 HECTD3 GPR179 HOXC10 CHSY3 OTOF FBF1 CXCR1 PRADC1 NOL10 CARD6 LRIT3 ADAMTS18 ADAMTSL4 MYO15A MGAM CEMIP2 CEP170B C16orf82 PRPF4 IZUMO4 MYL1 PWWP2B CNPY2 TRIML2 OR7E24 DDHD1 CLUL1 MRPS22 PRR14L AQP11 VEGFB ZNF649 SH3TC2 SLC45A4 NINL NRXN2 FLG ESPNL GRK6 CFAP53 DOCK5 TNXB CTTNBP2 DPYSL2 ADCY8 FRAS1 DDR1 LRP1B S1PR4 PUM2 FAM193B TSGA10IP PCDH12 CES5A TGFB2 CSF2RB TACO1 KIF15 NKX2-8 PTPRD ANXA11 RYR3 EPHB4 SFMBT2 BICC1 SCGB1D1 ABCA4 JPH3 SCUBE1 SIK1 SH2B3 ZBBX FLNC DNAH7 RNF213 IFT43 SSH1 DCAF10

Column: pgen.1004772.s004.xlsx-1871_656-Gene_symbol
Genes (600): KBTBD2 WDR88 TMEM245 RYR3 BEST3 ATP6V0D2 ITGA4 DECR1 NPRL3 PI4KB DZANK1 KIAA1586 GCN1 NAP1L3 H1-2 MYO3B IFT27 KANK4 COL6A1 LTBP4 PIK3CB PCDHB15 MKI67 PCK2 ZNF594 ADAMTS9 CEACAM5 SLC2A7 LGI4 OOSP2 FFAR4 AGMAT GTF3A LRRC7 TENM2 ADAM2 TECTA DSE MYH7B IMMT MXRA8 LAMB1 CEP170B JAKMIP1 MTOR GABRR3 OR10K2 H2AC4 DNAH5 LILRB2 GRIK3 NCAM2 OTOL1 CRX CD37 FBF1 TULP4 DNAH8 LCE1F PCLO SYBU ESR1 MED16 AK2 MYH4 CNTN6 TCEAL2 TNNI2 ATP6AP2 FRAS1 ATP4B SEC16A GBP6 PRDM15 EFCAB13 TLR7 CATSPERE SVEP1 OR51E2 KRT33A ZSCAN23 CYTH4 SEC14L5 ACP5 DMXL2 MUC2 SCN10A CCAR2 PCDH17 KIF1B MASTL SBK1 PPEF1 JCAD COL6A6 CACNA1S AUTS2 NSMCE2 CYB5R5 STARD9 CHL1 HSPG2 CCDC102A ZNF532 KIF20B SPIRE2 FBLN2 COG6 POM121C AP4E1 OR2T1 CAMTA1 PTPRD SPTBN4 ELAPOR1 DCAF12L1 UTP20 CNGA1 KRT25 PACS2 ZNF280C MIB2 MED23 MSH2 SCAND3 TAAR9 TAAR1 CRYBG3 ASPRV1 IFT88 SCYL3 NCOA3 GLIS3 RBM10 RIMOC1 RXFP1 MARCHF3 SPATA18 TRPM2 CHD9 HTRA3 OMA1 ADAM32 CEMIP TPO BAHCC1 ZBED11 HSD17B14 MTMR11 BCHE EGR4 TLR5 C7orf33 TPI1 ITIH4 ASTN1 MEPE GTPBP3 DOK2 ACR FCRLB CRISP1 ALS2 SYDE2 TLR3 IBTK CNGB3 LTK RARRES1 PLA2G12B LURAP1L SYNE1 NUP107 SLC28A1 LRP10 TMPRSS15 CLDN9 CACNA1D UPF3B KLHL31 TBC1D15 CASKIN1 ZNF667 VCL PRKG1 PLB1 ECM1 LIFR MYBPC3 IL20RA REPS1 FAM168B C1orf87 RUFY3 CYP2A7 LTV1 ESYT1 OLIG3 PCSK4 OTUD7A CRAMP1 KRTAP13-2 WNK4 PLXND1 SIX5 CFAP46 POLE HHATL PKD2L1 HTR5A UGT2B4 SRRM2 PANK4 DENND4A COX6B1 SORCS3 CTNNAL1 ANK3 ANO6 THBS4 CSPG4 KDM2B TTN FDFT1 SIM2 THBS3 IGFALS MAGEC3 GOLIM4 SLC22A23 HDAC4 ABTB2 CCDC13 ZNF831 RIT2 SLC9A8 GNA12 STAR RCC2 PLOD3 NTMT2 CAPN13 TMEM86B DSG4 ATP6V0E2 PJA1 ZNF469 PDZK1IP1 LAMC1 ALK RP1L1 AOC3 CHN2 CREB3L1 PINX1 BASP1 NACC2 DUSP4 UBE2G2 IMPA2 SCN4A DNAH3 PPL SLITRK3 MITF ZKSCAN5 MYH10 GPX4 KAT6A PTPN21 SCN1A THSD7A OR5B21 ADAMTS15 AKAP3 GCC1 KIAA0232 BDP1 ATP6V1A CLEC16A TM9SF1 KCP PHACTR2 MLYCD LPIN2 ZFP2 FRMD1 TSHZ2 THBS1 TSG101 CCT4 ZNF655 TNC PLCB2 OR2S2 EHBP1L1 NBAS MCM8 CFAP251 FBXO10 STAG1 IFT74 FKRP CAPN15 E2F1 COL22A1 CILP2 STAB2 MFSD11 DDX60L MEF2D PRR12 SLC30A8 ABI3BP SIPA1L3 LRRC4B BLTP1 MAPK1 DKC1 AKAP9 ARL5C GTPBP4 GNRH1 CHEK1 NUGGC PTPN5 USP53 MICALL2 ARPP21 BFSP1 AASS NUDT9 SLC2A12 NAGK ACOT7 KCNB2 SEMA6C HNF4A ACOX1 VEGFA ALMS1 CASTOR1 CIAO3 PLAGL1 CUL9 SIGLEC14 RGS10 ZNF592 FARSA PCARE MAP3K4 ATG2A SPATA9 COL27A1 ACSL6 CABP5 SIGLEC7 MDFIC TSNARE1 NHSL2 TRANK1 CNTLN NFIB AGRN MPP4 KIAA1755 CXCR1 TUT7 BRD3 CEP57 N4BP2L2 CIC PLXNA3 TG USP25 NRXN1 ARHGEF17 GRHL3 IL16 DHRS2 DSG1 TECPR1 CCDC9 XIRP2 ATP9B SMG7 MAGI3 CLUH MYRF DIAPH3 TRAPPC12 ITPRIP NDST2 ZNF425 BRD10 NSD2 CNGA3 OR2H1 CCNL2 DNAH11 MAST2 NAT10 GRID2IP OTOP1 ZNF414 KIF16B ARHGEF4 C1orf116 TBX6 ZNF276 TMEM62 TIGD4 STOX1 NEIL2 RDM1 SKIL PEA15 GGT7 OR13C3 DHRS9 CAMSAP2 NFXL1 TEX13B H3C1 SYT7 HR ARHGAP29 NIN SMARCA4 SEPTIN10 SLC12A9 CDK5RAP3 SLIT1 SRSF6 ZMAT1 C8B TTPA KPNA4 DCC CACNA1G UGT2B7 SIK1 GRIK1 TMEM184C EPHA6 RIMBP2 SEMA3B USP54 PXDC1 ZNF853 OSBPL5 GHDC SEC24B GMIP SIGLEC9 PLXNA1 IQGAP3 PC HOXA11 INSR DACH1 EPB42 CARD6 ZNF616 CDS1 OR8D1 CASKIN2 SLC6A12 POLRMT GLYR1 HORMAD1 PAMR1 MFSD1 TEX14 MGAM COL14A1 MFSD6L TRPM5 ERAP2 PLEC ENDOD1 SIPA1L1 TBCK KRTAP9-8 TMEM255B OR56B1 PITPNM1 TENM4 CLDN5 FYB2 CDH1 FBN1 KDM1A MEGF8 MUC5B MRPS22 G6PD DNAAF11 TJP2 RRP1B GPR149 TRPM4 HGD GNPTAB CARMIL1 CMKLR2 TAF1D PATL1 CEP120 FCRL2 PTGIR TRIM71 KIAA1614 LRWD1 ARAP3 MPHOSPH8 ACKR5 PIEZO1 CPEB2 CLSPN TRAF7 ITGBL1 PCED1B NEB ADGRV1 RNF213 RAB37 RUNDC3A MAP3K11 CEP112 ZC3H8 UFSP2 TASOR TTYH2 KIF7 HELB FOXQ1 USP35 GMEB2 PELP1 DGKZ SLC14A2 ARHGEF7 PLGRKT ZFHX3 FLACC1 ART4 CACHD1 SLC27A3 AHNAK ROBO4 FASTKD1 IPO8 USH2A IL22RA1 LRP1B COLGALT2 RAB3IL1 CYSLTR2 SAT2 AKAP13 HLA-DOA RRBP1 OSBPL6 RAI1 GREB1 HSPA9 HECTD4 RNF17 CSMD1 TLR10 ADAMTS17 KIF5B IRF2BP2 BRCA1 DAXX FGD6 KRT6C GARIN5B MUSK SYTL2 GATA6 TRIL HRG PLVAP BRCA2 GPR142 TMEFF2 SLC4A2 ZMYM5 NR3C1 TRIM29 ZNF714 ADGRE1 CNST ABLIM3 ANKLE1 DCAF10 SPATA31E1 PRDM2
